Paper: PMC4935456
Source: Rummagene, which extracts columns of genes from supplementary tables. Genes are given as human symbols even where the study used another organism, and not in the table's order.

Column: ijmm-38-02-0433.nxml--Gene_symbol
Caption: predicted and novel gene targets in response to miR-25 expression in the 8505C cells (**Table IV**)  Downregulated genes following expression of pre-miR-25 in 8505C cellsTNFSF10/TRAILITGA6MPP1TIMP2ITGA3ADAMTS1ITGA5bTRIP13MAP2K4aRAB23aADAM10aTRHDERAB14aRARBMAN2A1aRGS4PTGS2EPGNSNAP23LHFPL2bMYO1BaNFIAa
Genes (96): ACOX1 ADAM10 ADAMTS1 ALDH1A3 ANKIB1 ANP32E AP1S3 ATP6V1B2 AXL BCAT2 BICC1 C8orf33 CCDC80 CPA4 CYRIB DCAF6 DKK1 DKK3 DYNLT3 EDEM1 EIF4G2 EPGN ERGIC2 ESM1 FAM20C FBN1 FKBP14 FOXN3 GM2A GNPDA1 GRPR GTF2E2 HMGA2 IDH1 IFIT1 IFIT2 ITGA3 ITGA5 ITGA6 ITM2B KAT2B LAMC2 LHFPL2 LRRC38 MAN2A1 MAP2K4 MARCHF8 MFN1 MPP1 MTHFD2 MYO1B MYO5A NAGA NCOA3 NECAP1 NEK7 NFIA NFYC NSF NSMAF OSBPL8 OXTR PAPSS2 PLEKHB2 PPCS PSG1 PSG5 PSG6 PSG7 PTGS2 PTPRK RAB14 RAB23 RARB RBPJ RGS4 RNF141 RNF38 RPL15 SATB1 SELENOT SEMA3A SLC25A3 SLC39A6 SNAP23 SRPRA STS TCP11L2 TFPI TIMP2 TNFSF10 TRHDE TRIP13 TSPAN31 UGP2 VPS36

Column: ijmm-38-02-0433.nxml--Gene
Genes (21): ADAM10 ADAMTS1 EPGN ITGA3 ITGA5 ITGA6 LHFPL2 MAN2A1 MAP2K4 MPP1 MYO1B NFIA PTGS2 RAB14 RAB23 RARB RGS4 SNAP23 TIMP2 TRHDE TRIP13
